Paper: PMC11445533
Source: Rummagene, which extracts columns of genes from supplementary tables. Genes are given as human symbols even where the study used another organism, and not in the table's order.

Column: 41419_2024_7105_MOESM3_ESM.xlsx-Primer_sequences-Unnamed_1
Genes (11): ABCA4, ARL13B, ARR3, GAPDH, OPN1LW, OPN1MW, OPN1SW, PRPH2, PSMC1, RHO, TOMM20

Column: 41419_2024_7105_MOESM7_ESM.xlsx-RNA-Seq_DEG-Unnamed_1; 41419_2024_7105_MOESM7_ESM.xlsx-RNA-Seq_DEG-Unnamed_8
Genes (36): C7orf33, CCN2, CFB, COL8A1, DNA2, DOK3, EIF4G2, FAM86B1, FOXC1, GSK3B, HEMK1, HERC5, HGF, HYAL3, IFITM1, ITGA4, KRT20, LDLRAP1, MAP3K7CL, MBD5, MFAP4, NECAB2, PARVB, PKHD1L1, PTGDS, SLC44A2, SLC5A3, SLCO1A2, SMAD1, SYT2, TMEM239, TNFSF13, TP53, TPK1, UNC13C, ZNF385C
